Paper: PMC12627876
Source: Rummagene, which extracts columns of genes from supplementary tables. Genes are given as human symbols even where the study used another organism, and not in the table's order.

Column: mmc1.docx-1-Primers
Genes (18): TGFBR2, LDB1, ATF6B, CDK9, PLAU, NFE2L2, DDB2, PPARG, IGFBP3, DDIT3, MAP3K5, MAP2K7, PDGFA, ERN1, NFKB1, ATF4, EIF2S1, ERO1B
